Paper: PMC4218681
Source: Rummagene, which extracts columns of genes from supplementary tables. Genes are given as human symbols even where the study used another organism, and not in the table's order.

Column: cin-suppl.5-2014-049.nxml--CANCER_GENE
Caption: annotated. Ten cancer genes with the highest absolute correlations with lncRNAs are shown in **Table 1**  Identification of lncRNAs highly co-expressed with known cancer genesPTPRCFLI1IKZF1ITGB2-AS1C21orf96 (RUNX1-IT1)RBM15HNRNPA2B1CNBPMYD88LCKCHN1WAS
Genes (10): CHN1 CNBP FLI1 HNRNPA2B1 IKZF1 LCK MYD88 PTPRC RBM15 WAS
